Paper: PMC12019733
Source: Rummagene, which extracts columns of genes from supplementary tables. Genes are given as human symbols even where the study used another organism, and not in the table's order.

Column: ao4c10939.nxml-Table_2-Gene
Genes (10): AKT1, AKT3, CAVIN1, CHMP2A, EGFR, KIF11, NUDT5, SMAD4, TERF1, TUBB6

Column: ao4c10939_si_001.pdf-0-Primer
Genes (5): BCL2, CASP8, GAPDH, TNFRSF10B, VEGFA
